Paper: PMC10119091
Gene lists read by software from the paper's tables and supplementary files (Rummagene). Names were converted to human gene symbols, whatever the organism studied; row order is not kept.

Column: 41467_2023_37872_MOESM4_ESM.xlsx-Fig_4G-Unnamed_0
Genes (78): ACTN4, AIFM1, AKT1, ALK, APAF1, AR, ATF3, ATP5F1B, BAD, BAG5, CALB2, CALM2, CANT1, CANX, CASP10, CASP3, CHMP7, CORO1A, CTNNB1, CYCS, E2F1, E2F2, ERBB2, ESR1, ETFA, FAS, FBXW7, FLNA, G3BP2, GATA3, GOLGA2, GOLGB1, GOLIM4, GOPC, GORASP2, GPX1, HDAC6, HIF1A, HMGB2, HSPB1, IL1A, ITGA7, MAP1B, MAP3K14, MAP4, MAPK7, MCL1, MPP1, MRPL45, MRTFA, NES, NFE2L2, NFKB1, NOL3, NONO, OSER1, P4HB, PABPC4, PARK7, PDIA3, PIK3CA, PKP1, PPP3CA, RCN2, RIPK1, SFPQ, SKI, SNCA, SOD1, TERT, TMEM165, TOMM20, TP53, TRADD, TUBA1A, TUFM, VEGFA, ZFPL1
